Gene lists read by software from the paper's tables and supplementary files (Rummagene). Names were converted to human gene symbols, whatever the organism studied; row order is not kept.

Genes (9): MMP3, COMP, GAPDH, COL3A1, COL1A1, TIMP3, MMP2, TIMP1, ADAMTS5
Column: hnaf032.nxml-Table_1-Gene

Paper: PMC12892000
